Gene lists read by software from the paper's tables and supplementary files (Rummagene). Names were converted to human gene symbols, whatever the organism studied; row order is not kept.

Genes (44): ZNF774 TRIM32 KIF27 SCD5 GFM1 TOMM70 ELF5 RNF135 COMMD10 UGCG SUZ12 SMG1 TAGLN ZNF354B DRC3 PLB1 SLC7A5 TPCN2 GSE1 DHODH YY1 CIB4 WDR55 SCART1 FBXO25 CELSR2 PBRM1 PTPRG CTAGE4 CCDC70 NPIPA1 CHP1 EYS SFMBT1 CYP4X1 KLRG1 BMP2K SLC3A2 ARL17A ARL17B ATXN7 ADAP2 NDUFA2 ADGB
Column: 13073_2019_620_MOESM2_ESM.xlsx-Table_S8-Unnamed_31
Caption: assembled a cohort of 19 PeM from 18 patients (Table 1 and Additional file **2**)  Supplementary tables. (XLSX 1031 kb)

Genes (17): CYP4B1 BAP1 ZFP2 SETD2 ARHGEF5 ARPC4 PHF7 KANSL1 CD63 SP1 PBRM1 BFAR CAD TXNL4B MTG1 DDAH1 GKAP1
Column: 13073_2019_620_MOESM2_ESM.xlsx-Table_S9-Table_S9_List_of_gene_fusion_events_validated_using_sanger_sequencing
Caption: assembled a cohort of 19 PeM from 18 patients (Table 1 and Additional file **2**)  Supplementary tables. (XLSX 1031 kb)

Genes (16): CTAGE4 SFMBT1 NPIPA1 PHF7 PTPRG ZNF354B KIF27 PBRM1 DHODH PLB1 CYP4X1 SCART1 CHP1 ARL17B ADGB SLC3A2
Column: 13073_2019_620_MOESM2_ESM.xlsx-Table_S9-Unnamed_1
Caption: assembled a cohort of 19 PeM from 18 patients (Table 1 and Additional file **2**)  Supplementary tables. (XLSX 1031 kb)

Genes (1470): CCL13 JOSD1 HIGD2B HRNR H4C6 GPC3 TIPARP SMTNL1 IFI44 RDH10 TMOD2 SIGLEC14 TCAP ACMSD GANC TSPOAP1 BCL7A IRF2BP2 UNC13A ADGRG3 LYSMD4 DYNLL2 FAT4 RFESD VPS26B SLC4A3 KLK2 MYB DPF3 XKR6 UNC50 PXMP4 NKAPL ZSCAN25 CDK17 HBA1 ENOX1 ZKSCAN1 FBXL15 MAGI2 DDA1 UBL4B C2CD4C WDR55 CTNNA2 RNF208 CLCA2 INTS12 ENPP5 BUD13 SMOC2 C2orf81 TRIM56 ZDHHC6 DMD GAREM1 TARBP1 FBXL17 MTERF1 USP18 ECH1 SNCAIP JMJD6 PTCH2 CSF3 RIMBP3B SLC1A7 TMEM25 SLC25A41 USP15 IGF2BP2 RORC RSRC2 SAMD4A PYGO2 KLHL32 TAS2R10 OSBPL6 TMEM139 LAMP2 IQCE PACSIN2 RRM1 CHRNE CKS1B NDUFAF2 CDK13 WDR13 CYP2A6 CEP295NL AOPEP CIMAP3 NAF1 ZNF214 CELA2A EHD1 CDK2AP2 SYT17 PFN2 C6orf120 PHF20 APC ACSS3 ZDHHC9 DSC1 MYLK KLF2 PDIK1L PHF6 NDOR1 RTN3 AP3B2 EBLN2 GRK5 TMEM45A POU2F3 SELENOM ZNF571 KDELR3 MFSD2A ACAD8 ZBTB22 KLHDC10 OAS2 DQX1 MON1A KCNE1 MBD5 GLB1L2 MAPRE1 VN1R2 RPRD1B SLC4A9 GTF2B CTNNAL1 NR2F2 PMEL CACNA1E C14orf119 ZAR1L NDFIP1 ZUP1 IFT25 ZNF577 ZNF470 CHST5 AWAT2 RNF44 RAPGEF5 ZNF296 PURA SNX13 PEX11B SLC9A6 C22orf15 SIRT4 RNF187 RAB17 ANP32B ECRG4 DBI SAGE1 TPD52L3 WNK3 FLVCR1 NFU1 GLRB FZD3 MTNR1A TMEM114 ATPSCKMT ZNF391 LMTK3 ZBTB21 ANGPTL4 C19orf81 AMER1 CCR9 ENC1 LARP7 ARF1 TOP1 RTP5 SPAG7 FAM32A FOXD4L5 NR4A3 STOML1 MYCBPAP FGD6 TRRAP PPP1R15A PTHLH ICAM5 RELL2 TAS2R14 GPANK1 NEDD1 CCNI2 SNX31 PPBP WIPF2 PPFIA4 MTRR METTL14 RALGAPB PEX1 HEMGN CSNK2A3 SLC12A8 C9orf50 TMEM187 NECAB3 RNF19B PBRM1 C2CD4D CCDC169 POLR2B KRABD3 KCNK15 MT1X MACIR RPF2 XPNPEP2 TBX4 SNRPB2 EXTL3 RAB8A LRRC40 FOXK1 FASTK TESC CERT1 TAS2R8 ATOH7 NBPF11 RASGEF1B DTWD2 IMMP2L RAB5C UBALD2 RANBP3L NDRG3 CSRNP1 LMBR1 NT5C3A DPY30 CKMT1A ADK ARHGAP29 ZFP2 IRF9 TWIST2 CKMT1B PDPK1 LIMK1 ZNF677 ZNF454 LYRM7 HSPA1A ACY1 EXOSC9 MRPS18A ZNF155 RNF32 SPATA9 TTLL2 SERGEF UBN2 B4GALT7 MORC3 GALNT11 RNGTT LRRC42 FBP1 KCNH4 FTCDNL1 GPAA1 LZIC SLC12A2 MRAP2 ZNF541 PPP2R5A HSP90AB1 ZNF800 HERC2 UBALD1 AGAP1 NR1D2 SLC46A2 PPIP5K2 MYLK4 AGBL2 NPRL2 F2RL2 OCA2 GTPBP1 TFAP2A UAP1 MPO ZNF676 CAPSL KRT16 DYNLRB1 DPYSL3 RBM41 RAB2B DDX46 SOX9 SLC5A5 VCX3B ZCCHC14 VPS4B MACROH2A1 OSER1 SPMIP4 MAML1 TRIM52 SPRYD3 RIMS4 RARG PHLDA3 KLF6 HAUS8 DELE1 ST7 HBA2 SOX11 BACE2 IRF5 TMEM239 CXCL8 TKT PUSL1 TREH ANKHD1 ITPRIP VTA1 REEP1 TECPR1 GRIN2D PGGHG OR2AG2 SMAD5 BDH1 RAMP1 CARS1 SLC68A1 TP53BP2 LHFPL3 A4GNT KDM1B NISCH LAMP3 MYC EIF3C DNAH14 LTB4R2 COQ10B LAG3 PTPRZ1 TBK1 NEDD9 NSUN4 PXDC1 LRRC43 RBM46 PRMT2IP AGPS ZBTB2 YPEL1 PIGM ENTREP1 CROCC2 ELAVL2 ANO5 OTUD7A RHCE ZNF362 TRPC4 GABRA1 ABHD14A-ACY1 CDC27 SYT2 DGKG EGFL6 AHCYL2 MX2 SIRPB1 SLC38A9 NFKBIA MRTFA RHOB CIAO2B PCDHB12 NSUN7 ELF2 DIABLO TAF1 TCP11L1 PDK3 SEC23A TMEM248 SLC19A2 SERPINB13 GABPB1 BCL9 RNF139 RIGI RAB5A OR52E5 NUMBL IRF6 SRP14 DPH3 BRAT1 PAQR6 DNAJB4 TRABD2A LDB1 PPFIA3 CXXC1 PHF7 DNAJB5 EPHA4 FAXC EPHA10 SLC44A3 LIPM SKP1 HAO2 SDHC MTCL2 LTB4R CHMP5 ELF1 RNASEL SLC26A5 MASTL ALDH1B1 ZNF419 PODXL2 CYB5R1 SMARCD3 MAGIX ZDHHC1 CRCP ITPRID2 TENT4B ACSBG2 POLG2 CACNG4 CSRP1 NTPCR FOSL1 HES1 MLH1 NDEL1 COMT ZNF449 TBP ZFP30 MGA PCDHB14 CHRNA1 SRRM4 C1QTNF8 ENO3 LENEP ZNF410 ZNF607 GIGYF1 CDC7 FAM209A SYT9 LYG2 H2AB1 FAM3A ARHGAP35 PIAS4 KLHL21 ARHGEF33 SCG5 COXFA4 WIPI2 SP110 PPP1R15B C3orf18 UNC119 CENPQ CIMAP1C HEATR6 CARD11 IL22 SCYL3 ZNF440 WNT5B MEGF9 SLX1A PHF24 RARRES2 EREG MMP10 CRLF1 CFAP206 ICE1 MAP1LC3B OTUD7B TMEM161B STING1 LRRC8A DMXL1 MEGF8 CCL28 ANKH YIPF1 CNGB3 RNF122 SAMD12 MTX3 PADI4 B3GALNT2 EIF4G2 NUTM2A SMNDC1 RSPRY1 FERMT2 SMYD5 CXCL2 ITFG1 GATAD1 CMTM2 NUP98 ATF2 SPTBN4 IFIT1 NANOS1 ERVK3-1 FLYWCH2 TNS3 NT5DC2 UROC1 PCDHGB4 CD59 MAP10 EXT1 KCNK7 IFT56 TIGD4 VEZT NATD1 ZFR2 PCBP4 TRMO TRIM21 CHKB UQCC5 FRS2 BZW2 TCF7L2 PYCR2 ZNF835 GJC3 STMN1 ZC2HC1A POLB CCNY SLITRK1 NAT14 LDOC1 TSEN54 CHTOP TNNI3 TKTL1 CISH MPIG6B HBEGF ADGB G3BP1 MAFF PLEKHB1 IL36R MTF1 RS1 PLK3 TRPV6 MTUS1 PCDHB7 ENY2 FOXP1 KIF24 FAM171A2 RNASEK DDX50 TSPAN13 GALM RTL1 EIF4A3 UBE2D4 C1orf74 RBBP5 SORCS3 TACSTD2 TUBB4B PNPO CTRB2 PLA2G7 TEDDM1 TRAF4 TUBB6 SLC25A47 HDAC1 SPOCK1 YTHDC2 HUWE1 MIMS2 ARSB TMUB2 SPMIP6 UBQLN2 COPE GSX2 GCNT7 ABI1 LIME1 ZDHHC15 PVRIG OTOG BRMS1L TMEM62 HDIP1 VPS13C ANKRD45 PRKRIP1 RGL3 NEK4 MYH14 ILK CDK11B XIAP DSTYK SLC16A6 FHAD1 MOCS2 KLF15 CBLC NPBWR2 FRMD4A PALM2AKAP2 HSPE1-MOB4 EPN3 IFRD1 KRTAP5-9 ENDOD1 MAP3K9 TMEM168 BAZ1A CD68 ZMYM2 RABEP1 METAP2 CTNNBL1 G2E3 SNW1 TMEM50B WDR35 OGT TMEM205 PDCL3 SRSF8 SORT1 ZNF775 GPR137C GALNTL6 CHD4 NRARP SLC13A4 ARL6IP6 ST8SIA5 DNAJA1 ZRANB1 KIAA1614 DIRAS1 ZFP42 KLF3 IFI27L1 MOB4 PAPPA PDLIM5 CDC6 CHTF8 ADAM17 NME6 EBAG9 CNTROB C19orf67 FKBP14 GPR62 CTDSP2 SPEF2 ISG20 ERC1 MECP2 STX5 PPIP5K1 TDRKH FHDC1 CRB2 HAP1 SAP30BP ZNF184 MAGOH FLG CH25H MYOT HEATR4 ARMH2 LEMD1 MYL6 ABCA5 MT1E RTN4RL1 SLC8A3 SERTAD3 REEP3 TNFSF12-TNFSF13 REV3L PRRG2 EAPP AMN1 UTP11 L3MBTL1 ZNF439 TMEM231 CBLN2 NR1I2 CD274 SLC22A31 KIF3A SLC25A39 ZNF862 NAXE CDYL ZNF331 NGLY1 PHF8 FAM3C SYNE4 U2AF1 ZSCAN23 PFKFB2 POLD3 C6orf132 WBP4 HCRTR1 VPS51 FH NFATC1 GABRQ ISYNA1 CDK9 RASL10A TRIM61 SIMC1 FOCAD RBM11 TGIF1 HAMP GPBAR1 PRMT9 MED26 SLC20A1 FAM222B WDR82 CES4A KRT86 EXOC4 IL6 GIPR PELO HAT1 OR10A5 ANXA1 FAM185A SLC39A7 PRSS21 CYP3A7 ADRA2B REX1BD VPS41 REPS2 TMEM185A TEX261 CHPF SIAH1 RPF1 BCL2L15 LARP1 NEIL1 CCDC87 CNFN MYO7B STON2 CNTFR GPN2 IL2RA HEBP2 MYH15 IFI44L CHRM4 SLX1B CPLX4 C17orf107 DHX58 ART4 CIB2 ANTXRL SH2B1 RUFY1 CPA5 PLSCR1 KCNG1 CHST13 SLC25A25 LRPAP1 AKAP9 HEXB CYB561A3 NUDT3 TSLIG3C KDM3B CHCHD1 EXT2 URGCP LNPEP KIF12 ACTN1 CTAGE9 C4orf17 HPS1 MAP3K13 ST8SIA2 RPS6KB1 ABHD8 DDR1 SMARCAD1 AP4S1 ADAM15 CFH STK33 STX8 TMEM230 SHFL MX1 AGO1 GPBP1L1 ZAR1 CLTRN GOLT1A GRIN2C CCPG1 PARP2 CCDC77 DAD1 KATNB1 TRERF1 LHPP DDX60L STK32B C2CD4A SPINT1 SMKR1 HYDIN PHGDH PHLDB2 CCDC74A ZNF852 ITPRIPL2 SIK1 CKB FKBP3 DNM2 JDP2 CYP26B1 ZCCHC8 PPP2R3C ARFGAP3 TSG101 TBC1D22A PKD2L2 OASL ZNF790 SLC30A5 ZFPM2 ZNF77 WASL BTG3 ZNF572 ZNF540 GRM6 ZXDA CRPPA UBAP1 TCTN1 MED22 SLC6A3 HELZ2 KDELR1 DDX27 RAP1B MAGI1 C3orf38 NSG1 PCDHB10 MEIOB ARSD OR56B1 PDIA3 DYNC1I2 DUSP8 PER1 SDSL TSPAN6 LRRFIP1 WBP11 ZNF433 CCDC184 NDN APOBEC3A IFITM5 KIAA2013 ISL1 MYL12A ZFP28 RIPK2 ABCF1 ANK1 HES4 TMEM243 CCDC54 BDKRB1 SLC7A6 CPXCR1 RGS20 GTPBP10 ZNF398 WNT9A CALN1 CRIP2 NKIRAS1 ZSWIM6 POTEG GPR75-ASB3 THAP6 RALGPS1 RBFA CCP110 ZNF582 TMPRSS11A SETDB2 HARS1 DONSON ZNF599 FAM186B SPATS1 DCUN1D1 CYB561D1 GTF2I CLEC4G PSME2 ARRDC4 RNF138 ACTR3C LYRM1 ZIC4 SREK1 CCL7 UNC119B CSNK2B SCO2 SLC12A5 PHYKPL DMTF1 GTF2E1 SEL1L2 ZMPSTE24 STX11 FBXO39 SLC27A5 ZNF841 PATE1 STEAP3 PRPF18 TINF2 TUBB2B PTX3 PCDHB9 CROT RNF43 PPP4R1 REEP5 SEMG2 KCNK9 EFCAB11 KLHDC9 RBM39 FAM135A MNAT1 RBMX EIF4E DDX60 ATF3 PRDX4 FHIT TRH MOGAT2 CYP2S1 VWA8 HEATR9 TTC16 SPMAP2L PPP6R3 COA5 TMEM130 CASP7 CHMP6 ZNF213 IQSEC2 ZNF891 SORBS2 ENSA YIPF7 RUFY4 CFAP45 RBM3 FBXO27 ZNF736 PLEKHG4B OR2AJ1 ZNF780B TGS1 FZD9 GALR1 PCDHB8 RBMXL2 KRTAP5-1 GZF1 GABRR2 COX4I1 LIN7B FCAR RNF157 NUDCD3 TAB3 COG2 IFIT5 IFI6 ZNF44 ADGRV1 TTF2 ZC3H3 SENP1 NFIL3 MED6 GEM GRAMD4 GRHL3 KLHL20 SIGLEC1 KLHL3 MEFV ZMYM6 ADAMTSL4 SIL1 PUF60 QRSL1 ASPG COPG2 TIRAP METTL24 ALG6 ZNF99 RNF216 CD164L2 NUDT16 TMEM63C OR52I1 PLPPR2 OAS3 HS3ST3B1 ORC3 TOPORS ZNF786 MKRN1 CNNM2 NPAS1 MARVELD2 MAPKAPK3 PNMA8A MED17 DYNC1I1 LIG4 OR10AD1 CLVS1 CAPNS2 TNFSF14 EIF4A1 ANKRD39 POFUT2 PREP ADH5 PEA15 OR10A4 C1orf105 MAGEH1 SLC29A2 IFT172 TAOK2 BBS9 C5AR2 HNRNPC TNFAIP1 RAG2 IMPA1 TMEM132A PPP1R3E TMEM106B KLC3 ZNF30 MIER1 CLINT1 TMEM8B NNMT IRAK1BP1 MPHOSPH6 SLC6A2 UBE2V1 CYP2J2 RECQL GOLGA8A SLC7A9 GALNT17 SLC25A30 FREM3 NPAS3 RBIS CISD1 CYB5D1 ZNHIT1 CPNE6 SRR GOLGA8M UBXN10 PRRC1 TXNDC12 GLT8D1 MTR DENND11 AFG1L ARPIN EIF4E2 PSMD7 ZNF491 CREB5 ZNF559 ATXN3L ZNF135 RANBP2 SNRNP70 PPP2R2C SAR1B DHX57 ARL5B CNTN3 BACE1 FGD1 ZNF844 LRP5 SMLR1 IGFBP2 PARP1 CCDC8 CASP9 RNF112 CEP89 CCM2 COQ5 ZNF692 ZSCAN1 MIPOL1 MT1F ESS2 TMEM53 PSEN1 PRORP CUL1 C1QL2 PPP2R2A DCDC2 OR2H2 MDN1 WASHC3 FZD8 KRIT1 RASGEF1A BSPRY PLEKHA8 WNT16 OGFOD3 ISG15 PEG10 SULT4A1 ACBD6 MAPK1IP1L PCNX2 INSYN2A ZSWIM3 MAP6 CANX CIMIP2A YWHAZ RELA FPR2 ANKRD61 TFIP11 FAM177A1 TTC36 TTLL11 CDK11A DAP3 CCNG1 LRRD1 SPCS1 TNNC1 ZNF280B FBXO17 MRNIP NHLH2 OXCT1 VPS37B SLC12A9 LRCH4 AIF1L USP36 RPH3A ZNF566 GLT1D1 ERCC1 PHKA1 MAST1 SMYD3 SMG7 SLC25A46 LRRC34 PHKA2 NR1D1 DDX19B SCTR ZNF573 GNAO1 ZNF41 SARNP EPSTI1 ALKBH1 KCTD1 ZC3H15 LRIG3 CHST12 NIPBL PSMA6 UPK2 CCDC138 ADRA1D CWC25 ARL10 GLTP NOP53 IGIP MYO6 HUS1 NLRP14 ALMS1 CLCN7 TEX14 ZNG1E ARL13A MTFR1L POLM CBX4 AMDHD1 BCL10 NDUFB4 FAM89B REPIN1 TEX9 XIRP1 VAPA TMEM154 PNMA1 STX6 MLANA GPR149 TXNDC15 COA1 IFTAP YTHDF3 ABRAXAS2 EPB41L1 ZFAND5 ZNF732 MCPH1 SLC11A2 MOBP PSMC3 CDK20 EIF2S2 KCNJ2 FLG2 PKIG SCN8A TEKT1 PPP3CC CTDP1 CTSE ADAMTS3 CTSF SLN PNPLA6 ST6GALNAC4 ARMCX2 SFTPD ANGEL1 SCRN1 CLDN3 ACP6 VMA22 ZNF556 KDM6A TEDC1 MT1G DUSP1 JAKMIP3 LENG1 RGS2 MAPK7 SLC60A1 PWWP3B PTGS1 LSS HMGB2 CIMAP1B DEF8 DNAAF1 FZD10 CHIC2 GYPA ADAMTS8 LDB3 FXR2 MCEE CHRAC1 PRL PRIMPOL UBR3 ODAD2 PLEKHA6 NELFE DUSP5 HS3ST2 NPTX1 TUBB2A MAGEE2 MAMLD1 C5AR1 TOR3A FAM107A CFAP91 RBMS1 BAP1 CCNK SNF8 ZNF525 INTS1 YRDC ART5 BST2 RIC1 SLC16A9 DET1 SVIP CDC42EP2 SMARCB1 UBE2W DNMBP PCDHB13 TRIM39 JUND EXOC2 STK32A RGCC HIC2 SPINT2 RDM1 SPMIP8 USP37 DCUN1D3 TMEM235 SKIC3 CD209 NFE2L2 ZFP62 ASPRV1 DNAJB1 MIS12 KCNT2 PRICKLE3 MAGEE1 ZNF729 ZNF365 CYP46A1 TANK HS3ST5 ATP9A CLDN18 ZNF608 STAM2 NEXN AMPD3 AP4B1 APOBEC3F FAM13B OR14K1 RALBP1 ACSS1 CAP2 PPTC7 KCNAB3 GOLGA7B CHRNA6 NXPE1 RBM7 AFF4 LTV1 IFI27 SCIN DLC1 CNOT9 LSM3 TRIML2 ZNF211 UGT1A6 THRAP3 S100A12 USP54 TAF2 VEZF1 ANAPC10 IRF7 ELOC GNAT1 AKTIP GPR3 MT2A NPHP1 SNIP1 SLC46A3 KRT73 ISY1 FBXO41 LIN52
Column: 13073_2019_620_MOESM2_ESM.xlsx-Table_S10-Table_S10_Differentially_expressed_transcripts_between_PeM_molecular_subtypes
Caption: assembled a cohort of 19 PeM from 18 patients (Table 1 and Additional file **2**)  Supplementary tables. (XLSX 1031 kb)

Genes (463): SMARCA4 POGK ALDH1A2 LSR EYA4 DNAH8 PTGR3 SPC24 GTPBP1 MIGA1 CTBP2 SGCE PSMC6 EEF2 COL27A1 NXF1 XAF1 ATAD2 CASQ2 LUM CPSF3 BCL2L13 RRAGB ANPEP DHRS1 PITPNC1 TAS1R2 CNEP1R1 MRE11 GTF2H4 CTNNAL1 FBXW2 COL5A1 KRT9 COL5A3 ZEB1 ZNF385D NAXE TGFBR1 DPYSL3 HRG PLCB3 SEPTIN3 BGN ASL FUNDC2 COMMD1 ATXN7 MTERF3 RUVBL1 UIMC1 CHERP RCHY1 ZC3H7A KHDRBS1 CDC37 FLYWCH2 SERINC1 XYLT2 PIAS3 GEMIN6 SYNPO2 COL5A2 CNN3 CSRP2 LOC102724594 GJA1 MBP CENPB INPPL1 ATXN3 RAPGEF1 CHL1 S100A13 RPL26 DDX51 COQ5 DNAJB14 RETSAT IFT140 PPL MYD88 TCF20 KLC1 UNC119B ATP8B1 CXADR SGPL1 S100P EFTUD2 TRADD PRPF18 USO1 CILP NPAP1 RRP15 NKIRAS1 GNPDA2 C2 PSME2 IGF2BP2 IGSF10 NDFIP1 CA13 CHN2 LMCD1 APC2 MYO5A HNRNPF VCP FKBP6 CAPN5 ATP2C1 HDGF ACBD5 TDP2 NMNAT3 RPA2 CAPS2 COL22A1 BST1 TRNAU1AP CLASP1 GALNT18 ACTN1 COL1A2 FOXF1 PROSER2 SH3PXD2A TOM1L1 PRKAR2A PITPNM1 SUGT1 TAF6L MTCH1 FOXH1 MINDY2 PCNX1 KIFAP3 ABHD14A-ACY1 NDUFAF2 MGAT3 RNF31 COL6A1 COL3A1 DHX15 CCM2 DLG3 WDFY3 PFN2 MRPS12 TGFBI PSMC2 NONO ANP32B UPF3B EEF1B2 NAP1L4 MAPRE3 ARHGEF10 TJAP1 CASP6 F13A1 P3H1 OSBPL11 SAP30BP YWHAQ PARP14 PLXNA3 MCPH1 MMP8 S100A16 DHRS12 NGLY1 ADCK2 COL6A3 GNG12 KIF3A PURA SALL2 BLVRA RTKN PODN PAPSS1 YBX1 VWA1 ASPN HNRNPD USP33 PHPT1 DIAPH1 HLA-A ATP5MF-PTCD1 MAGT1 POLR3D PPCS CPTP REL LDHB TMED2 ANXA8L1 FCGBP SIGLEC14 LSM2 CCT8 MYRF ADGRG6 INTS12 YLPM1 CLEC3B C1QBP CCDC171 PRELP NLRP1 MYG1 NUDT5 PPP1R35 LPP GPRIN3 BCAP29 RPA3 TMLHE UVRAG UNC5D HCK PABPN1 MXRA8 KIF5B HNRNPC STIM2 XRCC5 MMP19 GTF3C1 ELAC2 ALAD NT5C3A MROH1 DDX28 KRT6A GLYAT MUC1 VSIR SLC25A25 STAT3 TNS1 MAP4 KCTD16 ACSS3 LRP10 PRKCI DCK MYLK BCCIP UBR4 TMCO4 SPARC LRSAM1 GCFC2 COL6A2 ATXN10 PMM2 TMEM131 AKAP6 ASRGL1 PATL1 ATP9A PURB AGFG2 NID2 YKT6 ANXA8 VAMP4 SLC4A11 HSPG2 PGAM5 EIF4A3 HAT1 PPP2R5D PTPRF ASAH1 RHOT2 OAS3 CKMT1A COL1A1 GTF3C3 EGFL7 PPP1R12B SOD3 ADD3 SFPQ ATM SMG5 GART USP5 ANG RHPN2 COPS3 CCT7 SF3B4 TTC9 CPSF6 RP9 TOMM34 MVK KDM3A DTX3L LAMA5 PPP4R3A SLC12A9 TMCO1 SF3B3 AAGAB FEN1 PCOLCE PLEKHG3 PPM1G CDC123 GPAT2 PPME1 ITPR2 MCUB FCGR1A EIF4A1 SHC1 MX1 ARFGEF3 HSP90AA1 PYGL DNAJC8 TCAF2 GTF2A1 MGME1 SYNJ1 PA2G4 CNN1 NAT14 PSMA5 CYP2S1 SPINT2 SKOR1 PTK2B DDX59 HNRNPU ITGA3 PACSIN2 PRMT9 PLP2 CCAR1 CD82 NCKIPSD DST MATN3 AP5Z1 IARS1 C1QB NOB1 PYROXD1 INTS6 HERC2 COG4 ZNF462 DPT TTC7B MTUS1 COL16A1 DNAH17 ITGA10 ARHGEF3 ITIH6 STAT5B COPZ1 BTN3A3 PCDHB15 PCIF1 GTF2H3 CRABP2 MECP2 CISD1 CCDC102A AARS1 TDRD7 NUDT2 PPP4R1 SPACA6 CLIC3 XPO4 ENG CTBP1 COL21A1 MFSD1 KLHL36 RBSN WDR45B ANGPTL2 EIF4G2 COL8A1 CILP2 SH3GLB1 TMED9 PLTP EIF2AK3 CPSF2 ISYNA1 RBM26 DCAF11 INTS13 NAA15 PFN1 DAB2IP CILK1 HSD17B8 PTGS1 PKN3 APCS RP2 TRPV4 KPNA6 TMEM168 MAP2K4 MAP4K4 R3HCC1 DFFB H1-1 GSTM2 SUPT7L USP6NL EEF2K NBEAL2 RANBP10 NENF PLLP LPCAT1 CTDSPL2 CNRIP1 LRCH3 SBDS RPL12 SLC38A7 WDR1 WDR54 HIVEP3 METTL17 ISY1-RAB43 DDX46 CDC42EP1 PXN GPX3 TARS1 THADA SECISBP2L PLEKHA3 AKR1B1 POLR2E LYVE1 NARS2 FBLN2 FAM111A KIAA1191 RAB11FIP5 ADRM1 PI4KA ISG15 ANXA3
Column: 13073_2019_620_MOESM2_ESM.xlsx-Table_S11-Table_S11_Differentially_expressed_proteins_between_PeM_molecular_subtypes
Caption: assembled a cohort of 19 PeM from 18 patients (Table 1 and Additional file **2**)  Supplementary tables. (XLSX 1031 kb)

Genes (125): TRRAP ELOC DAD1 CUL1 MECP2 PHKA1 SKIC3 CDC27 XIAP HUS1 SPEF2 TUBB2B HNRNPC CKB IRF9 RALBP1 NPHP1 TBP LIN52 POLB SKP1 PSMC3 HSPA1A KLHL3 DET1 PSEN1 PRKRIP1 EXOSC9 ADAM15 VPS41 ORC3 RAB5A DNM2 MGA TOP1 MACROH2A1 MYLK DDR1 PPP2R5A RBBP5 CSNK2B JUND OGT RBMX CDK9 APC LIG4 TSG101 HAT1 CNOT9 RELA DDX27 NFE2L2 LRRC8A VPS51 STX11 CHTF8 STX6 VPS26B NPRL2 AKAP9 COG2 CHTOP HAUS8 CASP9 ZNHIT1 MLH1 EIF2S2 CCDC8 PPP2R2A SVIP U2AF1 BBS9 SNF8 CANX POLD3 HUWE1 YWHAZ EIF3C NELFE GABRA1 UBE2V1 SNW1 MAML1 AP3B2 CBX4 HSP90AB1 TANK EIF4A1 GPAA1 G3BP1 WASHC3 TSEN54 STAM2 CDC6 SLN AKTIP PSMA6 PEX1 CPLX4 POLR2B WDR35 LSM3 DNAJB1 LDB1 MPO REEP1 NUP98 CHD4 ERCC1 ABI1 IFT172 PARP1 TINF2 CNTFR CENPQ SMARCB1 SNRNP70 IRF2BP2 MNAT1 BCL10 ILK MED6 ACTN1 HDAC1
Column: 13073_2019_620_MOESM2_ESM.xlsx-Table_S13-Unnamed_2
Caption: assembled a cohort of 19 PeM from 18 patients (Table 1 and Additional file **2**)  Supplementary tables. (XLSX 1031 kb)

Genes (78): PSMA5 SPC24 HAT1 LAMA5 PIAS3 C1QBP UPF3B TGFBR1 VCP KCTD16 SHC1 UIMC1 CPSF2 TRADD TAF6L VAMP4 COMMD1 SMARCA4 RNF31 MAGT1 MYLK PRKCI HSP90AA1 MECP2 COL6A3 C1QB UNC5D XRCC5 NLRP1 POLR2E COPS3 CTBP1 SGCE EIF4A3 ATM TGFBI STAT3 GTF2A1 AP5Z1 GEMIN6 YBX1 PRKAR2A PI4KA FBXW2 USP33 KLC1 ITGA3 IARS1 COL1A1 RPL12 IFT140 UBR4 EIF4A1 PXN RUVBL1 COG4 FCGR1A FEN1 FOXH1 PTK2B CNN3 CCT8 PLXNA3 MRPS12 CDC37 UVRAG HNRNPU DDX28 MAP2K4 PLCB3 HNRNPC REL CENPB KHDRBS1 PGAM5 INTS6 H1-1 LSM2
Column: 13073_2019_620_MOESM2_ESM.xlsx-Table_S14-Unnamed_2
Caption: assembled a cohort of 19 PeM from 18 patients (Table 1 and Additional file **2**)  Supplementary tables. (XLSX 1031 kb)

Paper: PMC6378747 (part 2 of 2)
